Paper: PMC10162554
Gene lists read by software from the paper's tables and supplementary files (Rummagene). Names were converted to human gene symbols, whatever the organism studied; row order is not kept.

Column: pone.0285263.s004.docx-0-S4_Table_Overlapping_enriched_pathways_between_QNTS_Mean_Pain_and_QNTS_Mean_Anxiety_uncorrected_p-value_0_05_4
Caption: Anxiety, 37 pathways with uncorrected p<0.05 were overlapping between pain problems and anxiety symptoms (**S4 Table**)  Overlapping enriched pathways between QNTS_Mean Pain and QNTS_Mean Anxiety (uncorrected p-value < 0.05).(DOCX)  Click here for additional data file
Genes (15): ACVR2B, ARL3, BIRC7, DMPK, DYNLL1, GATC, MAPK11, MYO6, POLR1H, RAB3GAP2, SIX5, SRSF9, STK33, TRIAP1, ZNRF3

Column: pone.0285263.s009.docx-0-S9_Table_Overlapping_enriched_pathways_between_Mean_Pain_and_Mean_Anxiety_uncorrected_p-value_0_05_4
Caption: and Mean Anxiety, 76 pathways with uncorrected p<0.05 overlapped pain problems and anxiety symptoms (**S9 Table**)  Overlapping enriched pathways between Mean Pain and Mean Anxiety (uncorrected p-value < 0.05).(DOCX)  Click here for additional data file
Genes (33): ACVR2B, ARB2A, ARL3, ATP13A2, BICD2, CFAP418, CNNM4, DYNLL1, FASTKD2, GATC, HLA-G, IPPK, KIF9, LTN1, MAPK11, MFAP2, MYO6, NEDD4, NFATC4, PIK3R1, PINX1, PPA1, RCC2, RFWD3, SETD2, SIX5, SLC30A2, SNAP23, SRPK2, SRSF9, TRIAP1, WASF2, ZNRF3

Column: pone.0285263.s006.docx-0-S6a_Table_Results_of_the_pathway-based_analysis_of_QLSCD_Mean_Pain_and_QLSCD_Mean_Anxiety_uncorrected_p-value_0_05_5
Caption: pathways with nominally-significant uncorrected p<0.05 were found for both QLSDC_Mean Pain and QLSDC_Mean Anxiety (**S6A and S6B Table**)  Results of the pathway-based analysis of QLSCD_Mean Pain (a) and QLSCD_Mean Anxiety (b) (uncorrected p-value < 0.05).(DOCX)  Click here for additional data file
Genes (96): ACTR3, AKAP9, APLF, APOBEC2, ARB2A, ARID1A, ATP13A2, AURKB, BICD2, BRD4, CAB39, CBLB, CCT6A, CD2BP2, CDC27, CDC37, CFAP418, CFTR, CHCHD2, CIMAP3, CNNM4, CROCC, CTC1, CTHRC1, CYP1A2, CYP51A1, DCTPP1, DDI1, DLX5, ELF1, EPHX3, ERI1, FAM110C, FASTKD2, GLG1, GORASP1, GPATCH3, HDAC5, HLA-DRA, HNF1A, IFT80, IPPK, KIF13A, KIF9, KPNA4, LMO7, LTN1, MAPDA, MDH1B, MET, MFAP2, MORC1, MVB12B, NAF1, NDFIP2, NEDD4, NFATC4, NIPSNAP2, PFAS, PIGV, PIK3R1, PINX1, PPA1, PPFIA2, PPP2R1B, PPP2R5A, PRKCB, PRPF18, PSEN2, PSPH, PTH1R, RAB5A, RCC2, RFWD3, RNF216, SDHB, SEPHS2, SETD2, SFN, SLC16A1, SLC25A15, SLC25A32, SLC30A2, SMC4, SNAP23, SOCS5, SPHKAP, TARS3, TUBGCP4, TYK2, USP16, WASF2, WDR48, WDTC1, YTHDC2, ZNF274

Column: pone.0285263.s007.docx-0-S7_Table_Overlapping_enriched_pathways_between_QLSCD_Mean_Pain_and_QLSCD_Mean_Anxiety_uncorrected_p-value_0_05_4
Caption: and QLSDC_Mean Anxiety, 107 pathways with uncorrected p<0.05 overlapped pain problems and anxiety symptoms (**S7 Table**)  Overlapping enriched pathways between QLSCD_Mean Pain and QLSCD_Mean Anxiety (uncorrected p-value < 0.05).(DOCX)  Click here for additional data file
Genes (32): ARB2A, ATP13A2, BICD2, CDC27, CFAP418, CIMAP3, ERI1, FASTKD2, GLG1, HDAC5, IPPK, KIF13A, KIF9, MDH1B, MET, MFAP2, NEDD4, NFATC4, PIK3R1, PINX1, PPA1, PRPF18, PSEN2, PTH1R, RCC2, RFWD3, RNF216, SDHB, SETD2, SLC30A2, SNAP23, WASF2
